Paper: PMC5826717
Gene lists read by software from the paper's tables and supplementary files (Rummagene). Names were converted to human gene symbols, whatever the organism studied; row order is not kept.

Column: v1.xml-Table_2-Gene_symbol
Genes (27): ADIPOQ CCN5 CITED1 CLDN1 CMA1 CPA3 CXCR2 ECM1 ESM1 FERMT1 G0S2 HDC IGF1 IGFBP3 IL2RB JAM2 KLHDC8A MMP13 MSLN PDLIM3 RPLP2 SCGB3A1 SERPINA1 SERPINB9 SFTPD TNFRSF9 TPSB2
